Paper: PMC6715587
Gene lists read by software from the paper's tables and supplementary files (Rummagene). Names were converted to human gene symbols, whatever the organism studied; row order is not kept.

Column: mmc2.xlsx-Validated_PP1_KVxF_motifs-Unnamed_4
Caption: and predicted RVxF and LxxIxE motifs that are present in almost 700 unique proteins (**Table S1**)  Table S1A Curated List of Validated and Predicted RVxF and LxxIxE Motifs in the Human Genome, Related to Figure 6
Genes (84): CEP192, SLC12A2, PPP1R1A, PPP1R3A, TRPC5, PPP1R11, RYR1, PPP1R12C, CDCA2, PPP1R2, KCNQ2, TP53BP2, GRM1, AURKB, PPP1R12A, MPHOSPH10, PPP1R15B, PPP1R14D, PPP1R16A, MKI67, PPP1R16B, PCDH11Y, PPP1R3C, TPRN, FER, YLPM1, SFI1, KCNA6, PPP1R18, ZFYVE9, AKAP11, ANKRD28, PPP1R1C, BCL2L2, OPN3, PPP1R3B, NONO, SFPQ, TNS1, PPP1R8, LMTK1, AKAP9, SH3RF2, EIF2S2, ITPR1, PPP1R9A, AURKA, CLCN7, TSC2, ZFYVE16, PPP1R3E, PPP1R9B, NOC2L, OCA2, NEK2, KIF18A, BCL2L1, LRRN2, RB1, KNL1, PPP1R3F, PPP1R10, AHCYL1, STAU1, PPP1R3D, NOM1, WBP11, GRM5, RIF1, DVL1, PPP1R15A, APC, CENPE, BCL2, BRCA1, RB1CC1, PLCL1, PPP1R1B, PPP1R12B, AKAP1, NCOR1, SCD5, ANKRD42, RRP1B

Column: mmc2.xlsx-Predicted_PP1_KVxF_motifs-Unnamed_19
Genes (873): MAP3K19, FAM90A10, ECH1, CRHR2, DNAJA1, FAM90A7, ST18, RB1CC1, CCDC82, GRM5, IQCH, PAX4, ETV7, TPX2, PLCL2, AFAP1L2, NTPCR, TSR1, CERCAM, PHKA1, MPHOSPH9, CCNQ, STRAP, TIAM2, RADIL, OPN3, TRPC5, AKNA, EP400, HR, IFNAR2, WNK1, AIMP1, MRE11, ZNF449, FAM90A14, FSIP2, CCDC15, AHCYL2, CYTH3, TBX10, KIF1B, PAN2, SMCHD1, EIF2S2, TPRN, INO80D, PCM1, C1orf198, UBE2J1, PHF20, WBP4, GRAMD1C, DOT1L, TRIM42, TGM3, PLCE1, ARHGEF17, DLG1, FGD6, SKP1, SLC12A1, ESPL1, CYLC1, FLI1, HEATR1, AXDND1, NTM, RBMS1, OR1D5, SRFBP1, MYL1, CEP164, PRKAR2B, CYP2A6, SETD2, WNK4, PTPRC, TJP3, NCOR1, TJAP1, ULK2, HOXC10, KANSL1L, SH3KBP1, NBPF15, BRIP1, BOP1, OXSR1, POLQ, TSC2, PBRM1, LRRC53, MYPN, NEURL4, TOM1L1, CATSPER4, PTBP2, CD2AP, GAPDH, ATP10B, CLCN7, GPRASP1, DDX52, WNK2, CYBB, CHCHD3, RBM26, CBARP, RPL18A, FGF1, RPS6KC1, AMIGO1, SMOC1, KCTD3, PFAS, CRYBG2, ZFYVE16, AFAP1L1, NBPF3, SCRIB, LRRK1, PSMC1, SETDB2, VAX2, PRR16, TIAL1, NET1, C2orf81, SEMA7A, SPATA31D3, KDM3B, ELL, TCP11L2, STRN4, CARD14, LRRC2, HERC2, ANKRD30B, CSMD1, PNN, ADAR, ALDH1L1, GRIN3B, EMX1, RSL24D1, PKD2, MED12, RBM6, PREX2, NKX2-3, RIF1, HSPH1, CTAGE6, LUC7L, IBTK, SYTL2, ANKRD18B, RRN3, RPL24, JMJD1C, NEDD9, IRX1, SYTL5, LTN1, AVPR1A, PRAG1, CNGB1, TMX2, PKMYT1, SPATA31A6, PADI4, DDI1, SPATA31A3, ZFAND4, CXorf49B, ABCF1, NBPF14, NOL8, APBB1, CRYBG3, DNAI4, MAP3K3, PPP1R35, DPP8, NOM1, SPATA31A7, TNXB, PCCA, NBPF8, GGA1, SH3RF2, EIF4G1, PPP1R11, AGO1, AHCTF1, HYDIN, WRNIP1, POLR3A, ZNF705A, TRMT1, USP26, RNF213, ARID3B, VPS13C, PCDH9, MMGT1, RAB11FIP3, DDI2, NOC3L, RCN3, PPP1R12C, ANKRD18A, LARP7, CASZ1, FAM111B, CCDC88A, ARR3, TAOK3, IGF2BP2, MAP3K2, AKAP13, LIMA1, RSRP1, JPH2, FAM219B, PTS, CCDC183, QRICH2, SMG6, TOP2B, ALOX15B, AMIGO3, RAP1GAP2, CEP350, TNNC2, ERMN, RNPC3, VMA12, ANKRD30A, DEMA1, FRMPD4, ZDBF2, ZNF821, KASH5, TRIM45, KAT5, MSI1, SPATC1L, FRY, NBPF1, NFATC2, SLC12A6, CTAGE4, MYCBP2, SPRYD3, FAM90A8, SYNGAP1, ALKBH4, WDR11, USP10, FBXO42, ORC2, DLG3, FSCN1, KIN, MACO1, ZNF10, POLA2, GLCCI1, SPOCD1, HMCN2, GPR22, CRACD, FAM90A23, RRAGC, TMEM132D, SHANK3, RASAL1, SLC9D1, RPGRIP1L, MYOM3, LTV1, RBMS2, PLCXD3, PPP1R18, OCRL, SFI1, TJP1, TBC1D16, A2M, LUZP4, GRAMD4, MYO1D, NPAT, NPHP4, YTHDC2, SNCAIP, CETN1, PNPLA6, TEX15, USP36, POLE, FAM177B, APC, IL18, PPP1R14D, CLOCK, STAU1, POLR2A, KIAA1328, AKAP1, DENND4A, ZC3H11D, MEIOSIN, MAP3K10, PERM1, FGD5, CTNND1, EMSY, DNAJA2, SETD1A, NKX2-4, CRTAC1, ADRA2C, CC2D2A, CHMP3, PLEKHA6, KCNB2, SLC26A3, KDM6B, PSD3, RESF1, FGF2, TRIM24, CTAGE15, IL22RA2, CLIP1, NBPF11, NKX2-2, AQR, BTBD10, FIRRM, SSH2, CAPZA1, CYTH2, ARHGEF12, PAXBP1, ARHGEF3, SLC20A1, TMEM72, MARK3, TANC2, ZNF831, RANBP2, MYO1E, FARP1, HEBP1, RAB44, VAX1, FAM90A9, CSMD3, RPL17, DNAJB5, ZNF710, PAX7, METTL25, WDR20, NKX2-1, LMTK3, ERN2, LMTK2, TRUB2, DENND4C, CFAP276, CFAP97, DCAF1, SPMIP10, NBPF6, TCERG1, ZNF469, LENG9, GTF3C3, STARD9, UNC80, RNF19A, SALL1, DGKK, ANKRD42, HECTD4, GFAP, BRCA2, NCAPD2, PPP1R9B, PPP1R26, CPSF1, EML1, ZNF829, CEBPB, PSMC2, TIGD5, HIVEP3, NKX2-6, HCN2, MRPS31, SHTN1, TNS1, CCDC8, RBM15B, C9orf43, SRSF1, PSMC4, COMMD5, C9orf50, PRICKLE3, KNL1, CHAC1, SNX5, PALB2, MYBPC3, SYT7, PPP1R1C, CAMSAP3, XPNPEP3, FUBP1, MYH10, LYSMD3, TAOK2, ORC1, RYR2, TERF2IP, BSN, AMN1, ACSM4, NEXMIF, FAM177A1, TOP2A, MFSD8, SMC5, HMCN1, TGM6, SH2D4B, DYNLT4, KCNQ2, NBPF9, RP1, SUPT3H, AGBL4, WDR91, MAGI1, PCDH11X, PHF13, NAV2, ANKRD13B, MIMS1, TIA1, LARS1, KMT2D, ADISSP, SERBP1, SAP30BP, TRO, ZFHX3, KMT2B, RPS9, MYL6B, DDX60L, GON4L, GSTCD, SSB, AHNAK, HASPIN, PPP1R1A, AGO4, NRAP, KIAA1210, TOR1AIP1, OR6C68, ELMO2, NUSAP1, TACC3, PNPLA7, ZIM3, MACROH2A2, ZNF655, H1-0, PHRF1, SASS6, ANKRD36B, RSPH10B2, MKI67, KIF5A, TCIRG1, MYO1F, SLC4A10, CEP95, ELMO1, ZNF106, HFM1, ZFYVE9, MYBPC1, TET1, ZBED5, NEK5, ADD3, ARHGAP31, BARD1, ZMYND8, TTN, CDCA7L, GAK, KIF26A, SPATA31D4, NRDE2, ZBTB43, PLCL1, SPMIP4, SLA, AGO2, SMC6, MYO18A, CFAP44, CSRNP2, KIF5B, ARAP2, RP1L1, ARRB2, ZNF699, NEK2, RRP1B, ZFR, FARSA, SENP6, PLEKHO2, ACSM3, GRM1, CTAG2, SMNDC1, FABP9, UBR5, IGDCC4, SMCR8, CDK5RAP1, RASA1, EPRS1, MYL3, GPR83, PPP1R1B, PHF3, PSMC5, CASK, FNIP1, C14orf180, LUC7L2, PABIR2, TNRC6A, SBF1, TTLL11, SOWAHC, APOB, PCYT2, CDCA5, SDR39U1, ABCC6, FNDC3A, MSI2, CSDE1, SIK1, DLGAP5, PPP1R37, ARFGEF2, GBF1, CSPP1, RELCH, WDR87, NBPF20, PNMA8A, CCDC85A, CHTF18, TMEM132C, RNF19B, ACSM1, AMIGO2, HOXA11, MYL4, SLC4A5, STPG3, CCDC198, PCARE, NBPF4, KHSRP, WDR47, TRIP6, ARRDC3, ZNF750, TNNT3, AKAP11, ZNF487, ANKRD11, VEPH1, TMEM132B, MEFV, NKX2-5, PYCR3, SGO2, OR2A5, SPRED2, MED17, PDZK1, RAB11FIP1, DNAJA4, NF2, STPG2, PPM1D, MPP1, MIIP, TTLL7, TRAK2, TBC1D4, NEIL1, STK24, KAT6B, PRSS23, KRT222, MDC1, LIN9, SHROOM3, NOL10, SPAG7, ARFGEF3, RPRD2, MAP3K15, CTNNBL1, UBAP2, TRIM75, ANO8, PPP1R9A, TNNT1, SYCP2, SEC31B, ITSN1, CTSL, KMT2C, GRXCR1, BRCA1, CC2D1B, SWT1, DNAH8, FAM169A, TRPS1, PCDH11Y, RSF1, ZBTB8B, TTLL6, ZBTB38, PATJ, NOP2, PITX2, SNF8, INSYN1, RPS28, MTUS1, STXBP5, UTP20, EGLN1, IK, SYCP1, LAPTM4B, AARSD1, INPP5F, YEATS2, PTBP1, KLHDC10, GRHL1, CCDC122, OCEL1, MCAT, CRHR1, SEC31A, BAHCC1, MAP1B, SALL4, ZZEF1, NLRC5, DDRGK1, NEU4, SH2D4A, BOC, DNMT1, UBN2, WBP11, KIF1A, IGSF22, ZNF491, DHX30, MNS1, CRYGS, NBPF26, OR1D4, SRPX, MIA2, ADGRB1, ANO6, LCA5, TRPM5, FYB1, AKAP3, SALL2, UVSSA, SOX30, MPHOSPH10, NKX2-8, MAPKAP1, CPAP, WDR38, UBXN4, SMOX, NAA25, ZMYM2, BRD9, KIAA0408, PPP1R3E, CFAP74, B2M, CAVIN4, PSIP1, PABIR1, PCSK4, C18orf32, YLPM1, C1orf52, TRPM3, OBSCN, TBATA, ANKS1B, KIF5C, AFF2, FAM90A1, ZC2HC1A, PEG3, CCAR1, STK26, SMARCA2, WWC1, CFAP184, SALL3, FAM90A22, C1orf115, ANTXR1, PWWP2A, CLMN, TMEM132E, PIEZO2, EGFLAM, RBM15, PTCH1, MYO18B, PXDNL, MAGEB3, PPP1R13B, USP42, AHCYL1, PTBP3, XAB2, UBE2O, SLC12A2, AOPEP, TMF1, FLT4, FNIP2, ZNF274, CCAR2, CDCA2, SPATA31A1, CDHR5, DLG2, DAW1, CTAGE9, CXorf58, STRC, CABLES1, TSKS, TBC1D31, BLTP1, CHCHD6, CEP192, ARID2, PACS2, VRK3, CTAGE8, ZBED4, ZNF891, CLSPN, PPP1R10, TRIM63, RPL13, PPP1R15A, SLC45A1, SPIDR, TXNDC12, CPT1B, SYNC, RPL27, CDC5L, FAM186A, CILP2, NEB, RSPH10B, SPMIP7, PPP1R16B, ANKS4B, NR2C2AP, AKAP9, MLH3, NBPF10, THAP7, MEIOC, PREX1, SLC35F5, SPATA31H1, CAPN12, SEC16A, TNNT2, ALG13, ABCB9, REV3L, BEST1, DVL2, STAM, PIKFYVE, SPATA32, ACAD8, FUBP3, FNDC1, CFAP65, BRD1, NOS1, SLC4A7, ACOT9, RAVER1, SAXO4, KCNB1, PPP1R8, LRRC75B, SPATA31A5, TRPC4, CNST, CYP2A13, PPP1R12B, DNAH17, AHNAK2, AHI1, PIK3AP1, CTSB, PLCG1, CD2BP2, SARM1, TMEM132A, PPP1R36, MKS1, TTC23, GRXCR2, RAB17, STK25, ARHGAP27, TSC1, LRRC49, PRR14, CDX1, DTX3L, DDX10, NUP50, ASPM

Column: mmc2.xlsx-Validated_PP2AB56_LxxIxE_motifs-Unnamed_4
Genes (22): FBXO43, CCNG1, CFAP20DC, CIP2A, BUB1B, RACGAP1, AXIN1, ANKHD1, CDCA2, MXD3, BRCA2, DENND2C, STON1, KCNH8, KIF4A, CHEK2, NHS, FOXO3, ESPL1, SYT16, ARHGEF2, TJP1

Column: mmc2.xlsx-Predicted_PP2AB56_LxxIxE_motifs-Unnamed_19
Genes (1599): IRF1, DCTN4, FYCO1, NBEAL2, BRDT, TTC17, CLOCK, FSD2, RIOX1, RUFY1, PPP1R2, ANKRD31, LRSAM1, DLEC1, MYO7A, NHERF4, EFCAB12, STAT2, EIF2S2, PHF12, LPIN1, NBR1, BIN3, TXNDC11, HEXD, MYT1, DNPEP, FBXO38, PRDM6, CCDC175, TCERG1, FANCM, MAMSTR, NSUN7, TNXB, NAB2, CABYR, TXNIP, FLOT2, ARHGAP31, SRRD, RBM19, MYZAP, MSH6, LRRCC1, ARHGAP21, SACK1C, GFAP, DMD, PHACTR2, JAKMIP3, CPNE4, ZNF608, N4BP3, PCNX3, PLEKHD1, FAM25C, ARHGEF33, ZNF358, PSMF1, RP1L1, TCHH, KDM2B, KATNB1, CEP162, PDZRN4, TRNT1, MCF2L, LZTFL1, SEMA4G, ALMS1, WBP1L, KIF4B, IFIH1, KIF13A, PALM, NEFM, CSDE1, MACF1, FNBP1, MATN2, MICALL2, NFIL3, PPP2R3A, LIMCH1, NUCB2, PDIA6, DDX28, BTC, SRBD1, ZNF276, C11orf42, ARHGDIA, SIN3A, AHI1, ILDR2, PEX1, ERICH4, TSHZ2, SPIRE2, COXFA4L3, ZNF638, ARHGAP42, SMC2, ANKIB1, OBSCN, PPFIA3, KCNK4, CEP350, PPP3CB, TAGAP, RIMS1, ATG3, CEP192, UPF2, DOP1B, UBE2V2, ARHGEF5, EFHB, IQCE, RPL15, GNG8, GSE1, COQ4, MED25, SPAST, NR3C2, DIAPH1, TMEM245, ZNF791, CLIP1, TOM1L2, ARHGDIB, SDHB, DYNC2H1, USP53, DEUP1, TUBGCP5, RLF, NOL6, PLEKHG5, PLEKHG3, C2CD2L, FMO3, FOSL1, HDLBP, ZNF28, EEF2K, BPNT1, EGFR, PTPN13, MRPS28, RIPK1, MSN, KCNH8, NPM1, KRABD3, MYH1, FGF19, LATS2, GSTA2, RD3, MTUS2, ZC3HC1, ARMH1, RASA4B, WNK4, CDH13, TNNT2, ESPL1, TCERG1L, PRDX6, UBQLN4, ANKRD12, CCDC93, KCNJ1, CACNA1F, GPR158, SAPCD2, PDLIM1, MYBL1, OPLAH, DRG1, FAM193A, ATP2A2, ILKAP, TTLL5, CHD7, USP34, EP400, STAG3, NSMCE3, AHCTF1, JAKMIP2, ITPR3, TP53BP1, RGS14, SECISBP2L, SPDYC, MDC1, KIF15, NCOA3, CAND1, FRMPD4, SPTBN1, EXOC4, TNFRSF1A, ZDHHC1, DTX3, NCOA6, ZNF280C, TRIP11, STRIP1, NEB, DDX3Y, GRHL1, ZNF394, SLC45A4, IGDCC4, LENG1, MED23, STMND1, RB1, PTPRH, RAB11FIP3, PROSER3, SORBS2, DHX37, TTN, ARL13B, ZPR1, METTL4, RIMBP2, ATF7IP2, NECTIN2, ZNF287, KDM3B, PPIG, NSD1, IL32, CCDC157, DPH5, ANKHD1, LONP1, MYT1L, AK7, MLPH, CKAP5, MCM10, CPNE3, TOPORS, USP43, ZFYVE9, CT47B1, EXOC1, CUTC, SIK2, PLCL1, FAM171A1, HDGFL2, IK, SP9, PPP1R2B, SPECC1L, MVP, MAST1, OGA, ARGLU1, LATS1, ELF4, UACA, CEP295, PURA, AMER2, KNDC1, UBAP1, SGO2, SCLT1, TMC2, GART, JHY, COBLL1, SORBS1, AFF1, STAC3, DNTTIP2, RUSC1, CYLD, PTER, STRC, SHOX, PLEKHS1, CHRNA7, PRDM5, OMA1, SLC38A10, BSN, RAI14, IFT46, DMPK, BIRC2, MYH2, PDE3B, KDM5C, RPGR, IQGAP2, ADIPOR2, GINS1, GCC2, GOLGA8B, SPICE1, NOL4L, IFT81, STON1, UBQLN2, MBD5, SNUPN, UBE2V1, XRCC5, ANKS1A, SNPH, KIF5A, TSPOAP1, HEMGN, CARD6, CTC1, CBY2, MBP, FAT1, EVPL, NAIP, UTRN, EPHB6, PIKFYVE, TESK2, ENDOU, FIGLA, WASL, ZNF852, TANC2, GPR179, LRRC8C, DCP1B, TTPA, MSH2, SYCP2L, TUBB1, GPATCH8, ASH1L, DCLRE1A, VPS13A, TBX15, CHMP4C, ATG2B, ARFGEF3, RFX7, TRIM2, PDZRN3, XIRP2, DLC1, DNAH9, RASA4, VPS9D1, SYT16, BOD1L1, LRTM3, DNAI4, KIF4A, SH2D4A, PDE4DIP, BCR, TTBK1, TMCO4, SNAP23, C1orf141, ATAD2, TLE1, KCNMA1, STRN3, MYF6, METTL14, FANCA, BRWD1, FMNL1, USHBP1, ZFHX3, NHS, HGFAC, PRUNE2, URB1, RYR1, ELL2, CAST, MLYCD, TBC1D14, MRPL4, TMEM132E, INPP5F, SLC20A1, HAPLN2, RASSF6, FAM107A, BEX2, ARFGAP2, GCC1, KCNH1, OTOF, LRRC19, MED13L, PIK3R2, BRD4, FAM25G, RP1, HUWE1, ATP2B3, AP4E1, EIF4ENIF1, OTOG, CDCA7, PLCB2, KAT8, ROCK1, KANK1, BAZ1B, AKNAD1, TCIRG1, KLF15, RASSF2, REL, SASH1, PLPPR3, ABCC5, CXXC1, HGS, PPP3CC, UBTF, UBASH3A, TTC3, RASAL3, SPX, TJP1, FANCI, NR2E3, ZNF202, BMPR2, TBPL2, NES, CASP8, LUC7L3, CRYBG3, LRRC71, DOCK4, KRT28, CREB1, CDK5RAP2, MRPS31, ZNF142, ANKRD17, LCA5, BICRAL, ACSBG2, PLCL2, MACROH2A2, NUTM2E, FAM47E, ZGPAT, SHROOM3, SH3KBP1, WDR47, C2CD3, EXOC7, LPAR4, RTP4, KCNV1, CEP44, DMTF1, TUBGCP6, MYBPHL, SPATA32, KIF22, U2SURP, ARHGEF28, NPPB, PITRM1, MED7, NEBL, TOM1, MYOM3, UBQLN1, RPA4, LIFR, TMCC2, RUMY4, BIVM, CCDC117, ZFX, SMARCA2, ZFYVE19, RSPH6A, ESF1, RUNX3, BEX1, ARHGEF2, FMNL2, ST18, CDC42BPG, QPCT, TRIM6, SNRNP200, MYH11, PHLDB1, FAM186A, KIF5C, CCNG1, DENND1C, CARD10, ZNF81, HYDIN, GOLGA6C, GLI3, CCNA2, LRRC75B, THOC7, MAP3K9, CEP85, MAGI3, KIDINS220, APOA1, TRAF1, AKAP19, ADAR, KLC3, FAM124A, KIAA0232, CKB, ZC2HC1B, PNMA2, FOXE1, KAT6B, MYH13, TMOD1, RHOA, POLD2, AKAP6, SPECC1, SHANK3, SHFL, TRIM75, CACYBP, RNF6, PNCK, TRIML2, ZMYM6, DST, PPP1R13L, ASNSD1, FLCN, ROCK2, ZNF579, ATRX, STIP1, CNGB1, FAM217B, MED13, CDC5L, KCNA4, POPDC1, ANKRD26, TOP2A, CCDC60, FAM25A, BLVRA, MYH4, KIF2C, BAG3, TSNARE1, NEK11, PHKG2, APC2, ZNF112, TET1, CPLANE1, CLBA1, TMEM79, AKAP5, TRIP12, GLP2R, KIF27, KIAA1217, NCOR1, PRR14L, ANKRD10, ATAT1, KIAA0753, KIF5B, TRAF3IP2, KIN, MTMR3, ZNF462, FOXO6, PCF11, CRIM1, PTPRB, IRAG1, DRG2, NSL1, ZNF641, SMUG1, EXOC3, HES7, KCNH5, TTC7A, GAPVD1, SCAF11, BBS9, DGKH, MT-ND5, IL10RB, ELMO3, GABPB1, CDCA2, TET2, SPATA31F1, CNKSR3, HAUS3, TAGLN3, MCM7, DYNC1I1, TPR, LMNB2, ABCC12, ECM2, BEST1, KDM6A, ATP5F1A, PERM1, CCDC88B, AZIN1, YJU2B, DNAAF6, CYFIP1, CDK14, DNAH2, SH3BP5L, KRT7, PRDM1, RNF187, PDE4A, EXOC8, TBC1D12, RUMY3, BEGAIN, SNRK, SHPK, GPANK1, HINFP, ZFAND3, VCL, TAF1D, PPP1R11, REV3L, GNL3, DDX60L, UBP1, CEP135, BRWD3, FSIP2, PHACTR1, DLGAP5, TRPC6, CCDC28A, FGF2, APOE, NOXA1, NCAPD3, DRC9, CFTR, CAVIN4, MYCBPAP, VPS13C, DYNLT4, PTPN3, MYH10, FHIP1B, JUN, LRRC43, MED1, KCNIP2, CREB3L2, SLC9D1, TSKS, CFAP221, XPO5, TAOK2, SMC4, MAP2K6, ZCCHC2, RLIM, CDK2AP2, PLCD4, CNTNAP1, CIT, EPC2, SCYL1, NR2C1, RCC1, UNC13C, MARK3, PYGM, HAVCR2, TSC1, RASEF, GCSAML, GPHN, SLCO5A1, POLR2M, SHPRH, CFAP46, SENP6, MOCS1, FOXN2, EGR3, HLTF, LRRFIP1, CACTIN, ZNF212, USP31, UNC13D, SKIL, DAAM1, TNRC6A, DAG1, ZNF564, NEK1, MRE11, NWD1, KCTD8, SLC4A1AP, NEK3, SMC3, FCHSD1, SBK3, IFNGR1, PPP3CA, STIL, PIK3R4, S100G, KLF13, CORO6, VARS2, ZNF469, TPD52L3, ROBO3, EIF4EBP3, KLHDC7B, EPSTI1, MARVELD2, EML5, OPTN, PPFIA1, ANKS6, FOXO3, PARP14, UBR4, ULK2, TSC22D2, DCHS2, FILIP1L, CLEC12A, MCC, TRMT61B, ALS2CL, RRBP1, RAP1GAP, DDX50, SAFB, JPH2, ZSCAN9, ZNF207, RAI1, LRRK1, UROC1, HDAC6, FSIP1, ZNF670, RFX2, PREX1, TNNC2, NINL, GOLGA8A, ZFY, MYH7B, IQGAP1, GJA8, S100B, MRPL46, ADGB, BEST3, NDUFB4, EHBP1, ZNF888, BAZ1A, AMPD1, AFAP1L2, MKI67, PKN2, L1TD1, PAX4, PRKCSH, INSYN2A, SCAF4, RALBP1, HOOK1, SRP72, TTBK2, ASXL3, KMT2D, ASZ1, SDCBP2, MCAT, ONECUT1, PDCD11, VPS11, CCDC88C, SET, NEDD4L, RUSC2, PALS1, ANKRD30A, MAPK8IP2, TRPV4, PPIP5K1, STX5, SAXO6, RAD21, TAF7, PTPRZ1, ANGPT1, GON4L, UBR3, PPP1R9B, KDM5B, WASF2, ZFYVE26, UCK1, FASTK, NACAD, INTS6, ZZZ3, MTCL1, ATOSB, ZBTB32, HECTD4, TASOR, TMEM52B, ZNFX1, BIRC6, PLEKHA5, MYH14, HLF, TBC1D9, ARHGEF11, KCNK5, NPAT, ATP6V1G3, MAP3K19, TXNDC16, GIGYF1, PIK3CG, ARHGEF18, TP53BP2, CFAP45, GRB14, ITPR1, NLRP3, CXorf49B, TRPA1, GPATCH11, ADGRL3, NFKB2, PPARGC1A, TBC1D1, FAM114A2, SUPT6H, APOA4, MORC4, NFRKB, ABTB2, CHMP4A, CFAP57, WIPI2, ITPRIP, SSB, PRKDC, TRERF1, SIPA1L1, GCH1, ANKRD11, PTK2, TSEN34, NCOA1, RMP64, NCAPD2, JMY, TOGARAM1, ANKRD46, CENPF, TMEM154, KRT36, TPGS2, FAM13C, PLEKHG7, PAQR8, TESK1, NET1, CMYA5, CABLES1, RPAP1, PRPF31, NECAB3, LIPT2, ITK, PANK1, CUX2, ZNF277, RIPOR1, NUTM1, SETSIP, CAMSAP2, CEP152, MTM1, BBS1, C3orf62, FAM13B, ALS2, CEP295NL, C17orf100, GAB3, DDX3X, SNAPC1, GOLGA2, ZNHIT6, KIF21A, SNX19, ZNF148, TXNDC5, GOLGA4, SPZ1, MLIP, DNMBP, FANCG, SOX6, ZMYM5, FRS2, BACH1, NUDCD3, ATXN3L, KCMF1, CACNA1D, CCSER1, ZBTB41, CCDC9, SGTA, SLC17A6, ZDHHC8, AKAP12, CENPE, FOXK2, CGNL1, XIRP1, TOPBP1, TRIM27, AKAP9, GPR161, RBM27, AKAP17A, HPCAL1, TTC28, PEX19, SLC30A9, NOP9, NOC2L, FCRL1, NPPA, ANAPC2, ZNF648, UBE2Q1, MYO16, SPEG, CEP250, GNPDA1, RCN2, PI4KB, CEP112, ZNF155, MIDEAS, ATPSCKMT, HDAC1, ZNF284, KCNA5, GPATCH1, ZNF189, CCDC158, RB1CC1, ZNF468, ARFGEF2, TECPR2, FAM43B, ZNF644, ALDH18A1, CCDC107, MTREX, ZNF19, NOS3, SHOX2, AAR2, MOB3B, VWCE, TOR1AIP2, PHF19, CAVIN1, WWC2, WNK2, SUPT16H, CAPN15, LRRFIP2, DUSP19, MYO15A, ZNF76, APOBEC4, SLC39A10, ESYT3, BRCA2, SETBP1, EED, CC2D2B, ASTN1, WNK3, CNBD2, GSDMA, WDR41, NIN, NFKBIE, KIF2B, KLF11, CIP2A, RANBP2, PCDH18, COX15, RIC3, SCYL2, CEMIP, FAT3, JADE3, SYN3, DIAPH2, NUB1, CEP126, CFAP20DC, CEBPZ, NCOR2, GLI4, CCDC150, RASSF9, POLR3C, ADAM17, TNS3, NIBAN3, PSMC1, RIF1, CEP131, ENDOD1, EFR3A, CAP2, C19orf44, CIB1, CC2D1A, LAMB4, KLHDC7A, SPATS1, PCM1, FILIP1, PINK1, FAM13A, IP6K3, DZIP1L, FAM20A, EDA2R, HLX, BANK1, CCER1, RILP, MOAP1, PLCH2, ANAPC1, MYLK, ERC2, MPI, SMN2, SUDS3, MYH6, AGBL5, KALRN, PDE3A, UNC5D, RALGAPA2, ENKD1, DGKK, SNX11, NUTM2B, MRPL28, KCNH4, RSPH4A, PPP1R36, SPTB, DDX46, CGN, REV1, RGS13, RACGAP1, MYLK3, PHACTR4, STXBP5, DEPP1, MAP2K3, PCNX1, ARID4B, KIAA1210, CDRT15, TGFB3, MYH9, ANKS1B, TBC1D17, RBM41, LRRC75A, THUMPD2, PIK3CA, ABR, NKTR, GLI2, USF2, NOTCH2, MYO6, CUL7, CHD5, WDR76, CCDC33, MYOF, PLEC, AGTPBP1, KDM7A, ACRBP, SPHKAP, CNTROB, IREB2, RTF1, NCAPH2, SETMAR, TINF2, GRM5, TRIM22, DZIP1, PIEZO2, SNAP25, MTIF2, CNOT11, CEMIP2, ANK3, CTSB, HOOK2, STK10, PPARGC1B, MS4A1, BRD8, PSD2, FLACC1, IFNL2, PDE8A, FMNL3, RAPGEFL1, TONSL, GRM1, IGF2BP3, ZNF804A, AK1, FUBP1, DNAJC21, FRMPD3, BUB1B, PRIMPOL, POLDIP3, CAMSAP3, RWDD4, TBX19, MPRIP, C15orf62, TMEM156, BARD1, AXIN1, MYH7, PDXDC1, TMCC3, GEMIN4, FAM81A, CPAP, TJP2, NKX2-1, BLM, PLIN2, RTN1, HPCA, URI1, LRCH1, CCDC169, MAGEF1, CFAP53, EHMT1, PRKCH, CATSPERT, NKX2-4, CHCHD1, IRAK1, BNIPL, RINL, RABEP2, CEP120, DEPDC5, CIAO2A, INSYN2B, KRT25, FBXW10B, CELSR2, MED9, SCN10A, THOC1, ANAPC15, SPATA22, PDE6C, AFF2, GUCY1A1, ZGRF1, ERCC5, MDM4, BIRC7, DONSON, RHOC, SRGAP2, DYNC1I2, VPS16, CDX2, TRIM47, NEUROD4, FABP5, NLRP2, ZNF507, IRF2, LRRC49, LMNB1, ARHGEF16, CHRFAM7A, OXR1, CUX1, MTMR4, MAP7D2, CREBRF, SLC16A6, SRPK1, TRIM34, AKAP13, CRCP, SHTN1, HERC1, CAD, HEATR5B, MAOB, INTS13, SPATA31H1, HPSE, INPPL1, CFAP74, GSC2, EDC4, SPTBN2, SMC6, FBXO43, NCKAP5, VSTM4, ARHGEF40, EML6, PCLO, MAP4K2, OBI1, PLEKHG1, CNTRL, AFTPH, SERTAD2, PIP5K1A, SYNPO, CEP290, YY1AP1, CHAC2, EXPH5, SMARCA4, NUP214, ALLC, ZNF529, AMOTL1, GNGT2, CCNB3, NRDE2, BUB1, DNM1L, CLU, ECT2, TMCC1, KLF10, GCLC, CCDC14, RASAL2, ARID5B, CDK5, FAM171B, SYTL2, ROBO4, GNL3L, WDCP, PAK2, CABIN1, RSPH9, ITPRID2, MORF4L1, VPS13D, CEP63, NF1, DGLUCY, SLC16A8, ATAD2B, MTOR, ARHGAP8, RGS3, NMT1, RIBC2, GOLGB1, CA13, TLN1, ALDH3B2, ULK1, HSF4, PATJ, CFAP184, EIF4G3, RAD50, DCAF15, ATF7IP, PDE4B, TCP11L2, AMPD2, PALM2AKAP2, CACNA1S, CHD9, MAP2, PDZD4, PKP4, SF3A3, DOCK5, AXIN2, LAD1, TCAF2, KLHL32, KIF6, MTERF3, TRIM17, PSMC2, RSF1, DNAAF4, DGKZ, PSMD3, CDK5RAP1, BRD9, ZGLP1, ETAA1, SYNE1, EPPK1, PDE4D, NUP54, SLK, CCDC170, UBE4B, USH1C, EIF5B, FAM43A, PPAN, NHSL3, SYNE2, SMC1B, ADNP, FNDC3A, HDAC2, ARMCX5, ELOA2, SMC1A, PHAX, BTAF1, TRIP13, GCFC2, PPFIA4, RP9, DYSF, ADPRS, CAMK4, SLC4A3, TRIM24, SCPEP1, SRP68, DSTYK, NBEA, DNAH11, HCCS, VPS36, CT47A12, TEP1, HSF1, NDUFS4, SLC26A8, MYH8, TIGD7, KMT2B, JUP, SMARCA1, SAP30, MAP3K13, CHRNA6, TRIM4, ITCH, ANKMY1, KCNV2, MARK2, GNRH1, GARNL3, FYB2, FBXW10, ZC3H14, USF1, SYNPO2, ZNF599, MYBPC2, CPLX4, PHLDB2, HGD, DNAH6, CCNG2, HSPA9, MCIDAS, NUFIP2, SPTBN5, NUP93, SH2B1, TRIM39, FNBP1L, MROH5, RPRD1B, IRAK4, ADAM22, DNAH5, NECTIN4, NHSL1, NDE1, CFAP61, SETD2, E2F8, SRPK2, TOX2, RALGAPA1, PPFIA2, LIN37, ZSWIM2, ATOH1, WWP2, KDM5D, SPPL2C, ZC3H11A, EIF2B2, ZNRF3, BDP1, NCKAP5L, HYCC1, RIC1, MED19, ALDH3A1, BTBD8, ZNF8, ABCF3, RAB11FIP1, RBM20, CASP8AP2, DAB2, NBPF3, SIPA1, CCDC39, ZNF335, CARD14, QRICH2, ZNF318, TCEAL7, FCHO2, FRY, DSEL, YOD1, HIRIP3, GIN1, FKBP15, HECW1, ANKRD35, TRPS1, LLGL2, TRIM41, EHBP1L1, PLPPR4, GET3, CBARP, CFAP210, MICAL3, ANKRD45, RNF19A, WWC1, MARK1, NFATC1, SERAC1, TNIP3, SLC20A2, MITD1, NASP, NUP153, TCHHL1, SHC1, BLTP3B, SHCBP1L, KIF11, TRPM1, C16orf86, BRME1, SMARCAD1, STON2, DGKD, CHEK2, SBF1, SEC63, TESPA1, INTS2, KIAA2012, HIVEP1, CCDC178, COG6, EYS, WDR87, SPTBN4, PNMA6A, PLA2G4B, KIAA0586, R3HCC1L, TLN2, CNTN1, DDX23, IFT88, PNMA1, ZNF541, ZNF12, CTDSPL, SLFN14, SETX, TDRD12, ARHGEF12, MYO9B, RBAK, SPIRE1, FAM149A, PURB, KIAA0930, SRCAP, ERC1, PHLDB3, SH2D3C, TRPV2, CCHCR1, RAPGEF4, PLCB3, GCK, ZCCHC14, STK38, LRRC4B, WWP1, POU6F2, MTFR1L, FASTKD3, GCNA, AFF4, CAPNS1, MYBL2, EVC2
